Paper: PMC11659227
Gene lists read by software from the paper's tables and supplementary files (Rummagene). Names were converted to human gene symbols, whatever the organism studied; row order is not kept.

Column: fimmu-15-1518076.nxml-Table_2-Gene_Locus
Genes (14): MSN, SH2D1A, MAGT1, TLR8, BTK, CYBB, XIAP, FOXP3, IKBKG, ATP6AP1, MCTS1, IL2RG, SASH3, WAS
